Source: Rummagene, which extracts columns of genes from supplementary tables. Genes are given as human symbols even where the study used another organism, and not in the table's order.

Genes (10): ANGPTL7, CCL18, CEP78, COCH, CPXM1, HEPHL1, LY6G6D, SAMD5, SLN, ZNF660
Column: jid2012287a.nxml--Gene_symbol
Caption: in the treated aged samples compared with the untreated aged samples are listed in **Table 1**  Top 10 most significantly changed gene expression levels overall between BBL-treated aged samples and untreated aged samplesHEPHL1ZNF660LY6G6DCOCHCCL18CEP78ANGPTL7SLNCPXM1SAMD5

Paper: PMC3547222
